Paper: PMC9035780
Gene lists read by software from the paper's tables and supplementary files (Rummagene). Names were converted to human gene symbols, whatever the organism studied; row order is not kept.

Column: 41401_2022_906_MOESM1_ESM.docx-2-Target
Caption: samples of 12 patients with benign diseases such as pulmonary chronic inflammation (Supplementary Table **S1**)  Supplementary materials
Genes (8): ACE2, S100A8, CXCL11, IFNA2, CXCL13, S100A9, CX3CL1, GAPDH
